Gene lists read by software from the paper's tables and supplementary files (Rummagene). Names were converted to human gene symbols, whatever the organism studied; row order is not kept.

Genes (5): ATP5PF, F2, F3, F5, F7
Column: v1.xml-Table_1-Code

Paper: PMC13759857
